Paper: PMC6744971
Source: Rummagene, which extracts columns of genes from supplementary tables. Genes are given as human symbols even where the study used another organism, and not in the table's order.

Column: v1.xml-Table_1-Protein
Genes (12): ATF6, CCN6, GNMT, GPC6, GRIA4, KLRF1, LRRN1, NCF2, PDE4D, PIM1, TPST1, ZHX3

Column: v1.xml-Table_1-Protein-encodinggene
Genes (22): ARFIP2, ATF6, CCN6, CD96, GNMT, GPC6, GRIA4, IGFLR1, IL21, KLRF1, LAMC1, LRRN1, MRPL33, NAPB, NCF2, NCR1, PDE4D, PIM1, PTH2, TPST1, ZHX3, ZNF175

Column: v1.xml-Table_2-Protein-encodinggene
Genes (9): CTSS, GSTP1, IGF2R, MICB, MSMB, MTRF1L, POGLUT3, SPINT2, TNFRSF6B
